Paper: PMC12168808
Source: Rummagene, which extracts columns of genes from supplementary tables. Genes are given as human symbols even where the study used another organism, and not in the table's order.

Column: jop-166-1641-s001.pdf-1-ADAM15
Genes (11): ADAM15, CDKN1A, EIF5A, EP300, FOXO1, HNRNPL, IGF1R, INSR, MAP2K7, MAPK1, RPL13A
